Paper: PMC9202124
Source: Rummagene, which extracts columns of genes from supplementary tables. Genes are given as human symbols even where the study used another organism, and not in the table's order.

Column: 13073_2022_1068_MOESM3_ESM.xlsx-TableS2-Table_S2_The_list_of_703_cancer_genes
Caption: the list of 682 annotated cancer genes from OncoKB (as of April 14, 2021) [**3**]  Additional file 3: Table S2. The list of 703 cancer genes
Genes (700): NTRK1, MAPKAP1, ETV4, GTF2I, DIS3, EED, BCL2, HGF, WHR1, FANCA, CSF3R, PPARG, NOTCH4, CDKN1B, DROSHA, ELF3, RRAS, ERCC3, PRKACA, CTNNB1, ERBB3, POLD1, PIK3CG, RAD54L, KLF5, IKBKE, EZH1, XIAP, TAP1, PIK3C3, DKK2, CIC, STAT3, CCNE1, H3-5, RPS6KB2, NBN, EIF1AX, DICER1, ATRX, BCR, EIF4A2, INHBA, MAP2K2, GPS2, NTRK2, NR4A3, PTPN1, FUBP1, MAP3K1, DNAJB1, ARID5B, SS18, LRP1B, DKK1, LTB, FOXL2, FOXA1, WIF1, GRIN2A, CDK6, STAT1, FH, EPHA7, FANCG, MSH2, TYK2, SPRED1, ARID2, P2RY8, FAT1, ERG, TRAF5, CASP8, TP63, TET3, IKZF3, PRKD1, BACH2, PPP4R2, XRCC3, RAD51D, BBC3, ZNRF3, BLM, H2AC16, MDM2, ETV5, CD79A, FANCM, DKK4, CRKL, TRAF2, PBRM1, AGO2, RHOA, SRSF2, FLCN, SERPINB4, LRP6, APLNR, SESN1, PALB2, ATXN7, SOCS1, AXIN1, MAPK3, NCSTN, PCBP1, SKP2, BCL6, GSK3B, FOXO1, H2AC11, RAD52, FANCL, LMO1, PIK3R2, DEK, PIK3R3, CHEK2, SMARCAL1, ARHGAP35, CHEK1, SGK1, TMEM127, NRG1, CSF1R, TRB, CDKN2C, SOX9, CD274, SLX4, PRDM14, SETDB1, ZFHX3, CD79B, PREX2, PTPN11, ID3, IKZF1, H3C1, SMG1, TCL1B, HIF1A, NUTM1, SERPINB3, NSD3, BCL11B, PTP4A1, DUSP22, PDPK1, FBXW7, FANCI, EIF4E, PIM1, LZTR1, AGO1, FAS, PDS5B, AKT3, SMC3, VEGFA, IFNGR1, RIT1, CALR, KEAP1, AXL, ALB, PDGFRB, ARHGEF28, ALOX12B, ABL1, PTPRT, FGFR4, CYLD, ROS1, PTCH1, BRCA1, NKX3-1, CDC73, H2BC5, MDM4, DDX3X, KDM5A, STAT5A, CYP19A1, CDC42, STAG1, PIK3CA, KMT2A, KMT2C, MAX, SMO, NRAS, MECOM, AXIN2, TMPRSS2, ATR, RASA2, PTPN2, ATF1, RBM15, MPEG1, VAV2, HLA-B, JAK1, GNA11, RXRA, GAB1, NCOR1, JAK2, TERT, NOTCH3, CEBPA, CDH1, BCL9, IL10, KLF2, MST1R, BCL2L1, SETD7, CREB1, NSD2, DDX41, SP140, U2AF1, EWSR1, MYC, PLCG1, ROBO1, ARID4A, CCNQ, MAP2K1, IRF4, MIDEAS, AKT1, SOCS3, USP8, EZHIP, TOP1, STAT2, PIK3R1, STAT6, MITF, PMS1, RAD51, CCND3, NKX2-1, AR, VAV1, NFKBIA, EPHA3, KLF4, GNB1, RHEB, HDAC4, IRF1, PIK3CB, ZRSR2, IDH2, CRLF2, MUTYH, JAK3, CMTR2, MYCL, SYK, CUL3, ESCO2, STK11, CTR9, H3-4, CREBBP, YY1, PPP2R2A, RAC1, INPP4B, CCNB3, TBX3, YAP1, RECQL4, MC1R, ELOC, ATP6V1B2, GAB2, CYSLTR2, TSC2, ASXL2, PDGFRA, BCL2L11, ERCC6, SOX10, SOX17, MET, JUN, H2BC17, PPP6C, NF2, CDK8, PRKCI, NFE2L2, SMC1A, RB1, CENPA, ERCC4, NUP98, SETD5, KDM6A, SDHAF2, NPM1, PAK1, RPTOR, HDAC1, ERF, SDHC, JARID2, ABRAXAS1, RAD50, TCF7L2, H1-3, CDKN1A, NF1, MEN1, KSR2, SPEN, H2AC17, NCOR2, IL3, FGFR2, APC, RASA1, STAG2, KMT2D, PRDM1, PTEN, EPHA5, FGFR1, H3C6, TLE3, ASXL1, GNA12, ARID5A, FBXO11, TP53, EPHB1, EGR1, DUSP4, LYN, EZH2, MSI1, RAD51C, CDKN2A, KDM5C, SH2D1A, SPRTN, NADK, PIK3CD, XBP1, FER, NFE2, UPF1, PAX8, MALT1, RUNX1, GNAS, DDR2, TET1, RECQL, TET2, TGFBR1, EGFR, ARID1A, COP1, SESN3, ATM, ALK, NCOA3, PMAIP1, TNFAIP3, HLA-C, RICTOR, AMER1, ARID4B, WWTR1, TRD, FLT1, H3-3A, ANKRD11, ARID1B, TCL1A, SOX2, INHA, EPOR, TGFBR2, H3C8, CTCF, BAP1, IGF1, ERCC5, ETV1, MSH3, MSI2, RBM10, SPOP, GNA13, KMT2B, SETD1A, BRAF, PNRC1, PHOX2B, H1-4, NOTCH1, MDC1, DAXX, KRAS, FANCC, TAP2, RPS6KA4, ARID3C, H1-5, PTPRD, TLE4, GLI1, DKK3, CRBN, SHQ1, SDHB, SMYD3, GATA1, ECT2L, SETD1B, RAD51B, RELN, EP400, DDX4, SDHD, TRAF3, GNAQ, MAFB, B2M, SF3B1, MTAP, PTPRS, MOB3B, LCK, TYRP1, FLT4, POLE, PAX5, POT1, SUZ12, SETBP1, KDR, NOTCH2, ETV6, H2AC6, MED12, TLE1, TNFRSF14, PMS2, SUFU, EPCAM, EGFL7, H3-3B, BCL10, MBD6, MAPK1, RAF1, LATS1, LIG4, SETD2, MYOD1, RTEL1, FGF19, NUP93, H3C15, WT1, PAK5, ATXN2, TRG, SETD6, FLI1, MLH1, NT5C2, RAB35, TCF3, CSDE1, BARD1, HOXB13, CCND1, XRCC2, BTK, TP53BP1, BRD4, DTX1, TUSC3, SH2B3, SMARCB1, DOT1L, RAD21, ERRFI1, IDH1, VTCN1, FEV, NTHL1, MYD88, HNF1A, TFE3, SETDB2, PTPRJ, HLA-A, ICOSLG, MST1, MGA, ACTG1, FURIN, FGF3, AURKA, EPAS1, IRS2, RYBP, RNF43, MGAM, FOXF1, SMARCA2, MEF2D, PIK3C2G, E2F3, MTOR, IRF8, BCOR, TRA, PLCG2, MECP2, FGFR3, H3C10, RRAGC, CARM1, ATP6AP1, H1-2, AMBRA1, H3C12, PLK2, SESN2, RET, KMT5A, LRP5, SOS1, CDKN2B, HDAC7, SRC, H2BC12, WRN, MAP3K14, IGF1R, SETD4, ARAF, KBTBD4, DAZAP1, PDCD1, STK40, INSR, RARA, ARID3B, PPM1D, CBFB, LMO2, PHF6, H3C11, CD58, ACVR1, H3C3, PDCD1LG2, STAT5B, KNSTRN, CCND2, GATA4, MLLT10, PGR, TLE2, CDK12, HRAS, CARD11, AKT2, KLF3, LARP4B, IL7R, BRIP1, SMARCD1, UBR5, MAF, FANCD2, NSD1, IGF2, BRCA2, DMBT1, TBL1XR1, H3C13, TRAF7, BTG1, CTLA4, SMAD2, FLT3, TSC1, SMAD3, TEK, ZFP36L1, DNMT3B, INPPL1, PGBD5, DNMT3A, KAT6A, MLLT1, SFRP1, SMARCA4, GATA2, GREM1, SMARCE1, SDHA, U2AF2, FOXP1, INPP4A, PDGFB, MEF2B, CUX1, LATS2, ARID3A, NEGR1, TLX1, PPP2R1A, SETD3, NUF2, BCORL1, MPL, H3C14, SFRP2, ESR1, EP300, SAMHD1, BABAM1, CD276, SHOC2, RUNX1T1, MAP2K4, RRAS2, DCUN1D1, CD28, ERBB4, VHL, NTRK3, AURKB, DNMT1, ABL2, ERBB2, REL, KIT, IRS1, SCG5, CDK4, GATA3, TSHR, SLFN11, MRE11, FYN, TRIP13, MAP3K13, PRKAR1A, ZNF750, FGF4, H3C2, DDIT3, AJUBA, PARP1, ETNK1, REST, TAL1, CXCR4, MCL1, SMAD4, ERCC2, CIITA, PRSS1, BIRC3, XPO1, PRKN, TLX3, MYCN, CBL, ETAA1, PIGA, H3C4, ZBTB20, MSH6, RAC2, BMPR1A, H3C7, MAD2L2, TENT5C, H2BC11, YES1
